Paper: PMC5264468
Source: Rummagene, which extracts columns of genes from supplementary tables. Genes are given as human symbols even where the study used another organism, and not in the table's order.

Column: 13059_2016_1136_MOESM4_ESM.xlsx-TABLE_S3-Table_S3_Allele-specific_RNA-seq_analysis_of_X-linked_genes_in_hF_clone_12_and_clone_34_before_and_after_mESC_fusion
Genes (81): APEX2 TCEAL7 APOO GYG2 MAMLD1 PLS3 PRPS1 CTPS2 PRAF2 BEX4 FGD1 PDK3 HDAC8 GPKOW FAM199X FUNDC1 LAMP2 ZNF185 MSN ZNF275 EOLA1 PLCXD1 HMGB3 WWC3 SLC16A2 MAGEH1 WDR13 SYAP1 MAGED2 RTL8B WDR44 GRIA3 UXT PIN4 HCCS XIAP RBM3 ATG4A SRPX2 MTMR1 PDHA1 MORF4L2 XG SMIM10 ARMCX1 CHM ZNF75D RTL8A MED14 TMSB4X PPP1R3F MXRA5 RBMX2 SH3BGRL PHF8 PLXNA3 PRKX BGN IDS CDK16 TRMT2B CD99L2 TFE3 TBL1X PGK1 NONO EBP ACOT9 TMEM164 RLIM GEMIN8 ZBTB33 MBTPS2 TBC1D25 CA5B MOSPD1 PRICKLE3 TMEM185A PNPLA4 PJA1 ARSD

Column: 13059_2016_1136_MOESM5_ESM.xlsx-Sheet1-Table_S4_Allele-specific_RNA-seq_analysis_of_X-linked_genes_in_hF_clone_11_12_27_and_34_ahead_of_reprogramming
Genes (143): WDR13 CENPI SPRY3 LAMP2 WDR44 NONO SLC9A7 TCEAL7 PRKX PRAF2 ATG4A FRMPD3 NHSL2 NXT2 SH3BGRL ZBTB33 PHF6 HCCS SYAP1 MSL3 EBP GPRASP3 UXT ARAF HUWE1 GYG2 PIN4 FMR1 MID2 HMGB3 ZNF449 PRPS1 ARMCX4 GPKOW MED14 MID1IP1 MSN MORF4L2 CDK16 TMEM164 MXRA5 PDK3 TRMT2B TFE3 TBL1X APEX2 PDHA1 FRMPD4 ATRX AMOT XPNPEP2 RBMX2 EOLA1 AMER1 MOSPD1 PLCXD1 ATP7A FUNDC2 PPP1R3F ZNF75D CLCN4 MTMR1 EFNB1 RTL8A APOO ARMCX1 MECP2 CHM MAGED2 SPIN2B ACOT9 RLIM MAGEH1 RIBC1 ALG13 PNPLA4 RBM3 BEX4 ARHGAP6 FGD1 RAB9B MMGT1 NHS ZNF275 FAM120C PIGA KLHL15 XG XIAP SCML1 MAMLD1 ARSD RBM41 BCOR SYTL4 MID1 TMEM185A ZNF41 CA5B CD99L2 CHST7 SLC16A2 SRPX2 ZXDA TAF9B TCEAL4 GPC4 SLC25A53 ZC3H12B FAM199X TMSB4X PRICKLE3 PHF8 TBC1D25 VMA21 BGN ZNF185 RPS6KA3 PRRG3 CTPS2 IDS HDAC8 PJA1 AMMECR1 PLXNA3 MAGEE1 GRIA3 MBTPS2 GEMIN8 SYP HEPH RTL8B PLS3 ZNF81 SPIN2A TMEM35A PGK1 PHKA2 SCML2 FUNDC1 DOCK11 SMIM10 WWC3

Column: 13059_2016_1136_MOESM2_ESM.xlsx-Sheet1-Unnamed_2
Genes (162): RPGR SPRY3 PDHA1 MSN NXT2 HEPH DNASE1L1 RGN GPRASP3 ARAF CHM MXRA5 SYP BCOR HUWE1 WDR45 MID2 NHSL2 FGD1 PLS3 MBTPS2 LAMP2 PHF6 PIM2 PLCXD1 RTL8B TRMT2B ACOT9 MAMLD1 PRAF2 ATG4A MOSPD1 MED14 HDAC8 FUNDC1 TAF9B FRMPD3 PIGA NHS TCEAL4 TBC1D8B ZNF449 DIAPH2 NONO PIN4 FRMPD4 RTL5 XG MID1 KLHL15 MMGT1 TCEAL7 PJA1 CD99L2 HMGB3 RPS6KA3 ZNF81 RBM3 VMA21 ZNF75D MID1IP1 RAB9B MAGED2 SPIN2A IL3RA FUNDC2 CLCN4 ZC3H12B APEX2 PNPLA4 SPIN2B CTPS2 RLIM TXLNG TMEM185A SYAP1 UTP14A SRPX2 PRPS1 CDK16 PRKX ZNF185 APOO PDK3 RIBC1 ATP7A RAB40A CHST7 ARSD MECP2 RBM41 MAGEE1 TFE3 ARHGAP6 ZBTB33 GYG2 EOLA1 ZXDA ALG13 BGN GPKOW XPNPEP2 AMER1 GLA RTL8A SLC16A2 PPP1R3F TMEM35A FAM120C MAGIX XIAP SCML1 WDR13 MORF4L2 PLXNA3 TBC1D25 MTMR1 PHKA2 MAGEH1 PHF8 GEMIN8 BEX4 PGK1 AMMECR1 SUV39H1 ABCD1 TBL1X PRRG1 GPC4 ZNF275 WWC3 EFNB1 SH3BGRL AMOT FMR1 ATRX IDS DOCK11 ZNF41 SLC25A53 GRIA3 MSL3 ARMCX4 PRRG3 RBMX2 PRICKLE3 CA5B FAM199X SCML2 SYTL4 UXT WDR44 TMSB4X SLC9A7 TIMP1 DYNLT3 EBP TMEM164 ARMCX1 HCCS CENPI SMIM10
